Source: Rummagene, which extracts columns of genes from supplementary tables. Genes are given as human symbols even where the study used another organism, and not in the table's order.

Genes (41): ADAMTS16 ADAMTS19 AMZ1 APC2 BEND4 CACNA1B CDH2 CDH4 CHL1 ELAVL2 EYA4 GALNT17 GRM7 IRX1 IRX4 ITGA9 KCNS1 KCNS2 LHX5 NETO1 NPY2R NPY5R NWD2 NXPH1 OLFM1 OTX2 PDE10A PITX2 POU4F2 PTF1A PTPRN2 RIMS2 RIMS4 SALL3 SIM1 SLC10A4 SP9 ST8SIA3 TLX3 TMC2 TWIST2
Column: Table2.xlsx-Sheet1-Unnamed_1

Genes (283): ABCA2 ABCG5 ADCY2 ADRA1D AGRN ALPI ANGPT4 ANTXR1 APC2 APOLD1 ARHGAP10 ARHGAP35 ARHGEF1 ARHGEF7 ARRDC1 ATP13A1 ATP2A3 ATRIP ATXN2L B4GALNT4 BAG2 BAIAP2 BCL11A BCL2 BMP2 BNC1 BTBD2 BTG2 BUD31 C1orf21 C2 C2orf72 CABP7 CACNG2 CADM1 CALCB CARS2 CASP7 CATSPERD CBFB CBLN2 CD247 CD63 CDC25A CDH3 CDON CEP170 CERS4 CHD9 CHST10 CHST12 CLTCL1 CNTNAP2 COL9A3 COTL1 CPB2 CPLX1 CRIP2 CYC1 CYP4V2 DALRD3 DAP DAXX DBX2 DDX54 DHX30 DICER1 DLL3 DLL4 DLX3 DNAI1 DSCAML1 DTNB DUOX2 DUSP29 DUSP3 E2F1 EBAG9 ECEL1 EEIG1 EFCAB13 EHD3 EP400 EPB41L5 ERF FAM110A FAM163A FAM184B FAM20C FAM91A1 FFAR4 FGFR3 FOXC2 FOXP1 GALNT7 GDF6 GEMIN4 GEMIN5 GJD2 GLI3 GNAQ GPR135 GPR137C GSDME H3-3B HDAC9 HDLBP HES7 HNRNPU HPCAL4 HS3ST4 HTR6 ICE1 IFT140 IGF1R IL4R ILKAP INA ING5 INPP5A IRF1 ITPKA JUP KATNA1 KCNIP1 KIF26B KIFC1 KLF13 KLHL25 KLHL36 KRT72 LARGE2 LFNG LRAT LRRC10B LRRC56 LRSAM1 LTV1 MAP2K5 MAP4K3 MARCKSL1 MATK MBNL1 MCAT MNT MT1A MT2A MT3 NAA15 NAMPT NAPEPLD NBL1 NCOA3 NECAB2 NEO1 NFIB NIPSNAP2 NOCT NOLC1 NOM1 NPR1 NRCAM NTNG2 NUBP2 NXT1 OGDH OTUD7A OTULINL OTX2 P3H1 PAK2 PANK4 PBX3 PBX4 PCGF3 PGCKA1 PHF21B PHTF2 PIM3 PITPNM3 PKD1 PLCB3 PLLP PLPPR2 PLPPR3 POLA2 POU2F1 PPM1L PPP1R7 PROSER2 PSMC4 PTGFR PTOV1 PTPRN2 PTPRU RANBP2 RAP2A RASSF1 RASSF3 RCOR2 RILPL1 RING1 RNASEK RNF103 RNF187 RPS14 RPS3A RUNX3 RYR2 SCARF2 SCRT1 SCUBE1 SDC1 SDF2L1 SEC31B SENP3 SERPINE2 SH3BP4 SHF SHH SHISA6 SHROOM1 SIAH2 SIGIRR SIRPA SLC25A25 SLC25A33 SLC30A2 SLC32A1 SLC43A1 SMAD5 SNAP91 SPATA13 SPECC1 SPMIP8 SPPL3 STAC STARD13 STK32C STUM SUSD5 SYN2 TAFA5 TBL2 TBX4 TCEA1 TCF7 TDRD12 TENM3 TENT4A TFG TIMM44 TIMP2 TMEM117 TMEM121B TMEM132D TNIP1 TPBG TPBGL TRAPPC10 TRIM2 TRIM67 TRIM7 TRIM71 TRPC3 TSR1 TWIST1 ULK2 UNK UXS1 VAV2 VAX1 VWCE WDR1 WDR47 WNK2 WWC2 XRRA1 ZDHHC14 ZMYND11 ZNF516 ZNF639 ZNF853
Column: Table3.xlsx-PAC-specific_PAC_VS_HCC-gene_name

Genes (18): ARHGAP39 C1QTNF4 CCDC166 CDC14C CHST12 COL9A3 EFR3B EXOC3L4 JPH3 MEIS1 PAX8 PCSK2 PRR23B RPS6KA4 SBK1 STK11 TDRD6 TPST2
Column: Table3.xlsx-HCC-specific_HCC_VS_PAC-gene_name

Genes (94): AADAT ADAMTSL4 ADCK2 ADGRL2 AMIGO2 ATP6V1C2 ATP8B3 BAG2 BMP3 C2CD4A CACNA2D3 CAPZA2 CCDC61 CD38 CDC14C CDK8 CDKN1C CDPF1 CORO7 COXFA4 CPLX1 CTSO DEPDC5 DIPK1C DRC8 ENOPH1 FCHO2 FGFR3 FOXRED2 FSTL4 GALNTL6 GATA2 GJA3 GNAS GNB1L GOLM1 GPR137B GPRC5B HS3ST6 HUNK IL4R JADE2 KIAA1586 LMTK3 LONP1 LRRC45 MLYCD NDUFV3 NPPB NPW NPY5R NR2F6 NTMT1 OLFM2 OXR1 PALM2AKAP2 PENK PLEKHG3 PPM1H PRDM5 PRICKLE1 PSCA PSMG1 RAB3D RBM15B RBP7 RIC1 SH3RF3 SHROOM1 SLC26A4 SLC30A3 SLC32A1 SNRPA SSTR5 ST6GALNAC2 STAM SYT17 TBX2 TENM4 TM7SF2 TMEM65 TRAFD1 TRIM9 UNC5B USP30 VPS9D1 WASF3 WIPF1 WWOX ZBTB10 ZHX2 ZNF33A ZNF358 ZNF837
Column: Table3.xlsx-PAC-specific_PAC_VS_CRC-gene_name

Genes (6): DPEP3 KLHL36 LMTK1 OBSCN RAI1 SARM1
Column: Table3.xlsx-CRC-specific_CRC_VS_PAC-gene_name

Genes (375): ABCC4 ABR ACAP3 ACSL3 ADAM17 ADAM23 ADO ADRA2B AKAP1 ALX3 ANK3 ANKRD12 ANKRD28 ANKRD44 AP1S3 AP5B1 AREG ARF6 ARHGAP12 ARHGDIA ARHGEF33 ARMH1 ARSA ARVCF ASAP2 ASIC2 ATG4B ATP5MC2 ATP8A2 B3GNT2 BCR BEGAIN BIN1 BLOC1S5 BOLL BRI3BP C11orf68 C19orf47 C2orf42 CACNA1D CACNA2D3 CALCB CAMK2B CAMTA1 CAPZA2 CARHSP1 CAVIN3 CBR3 CCNE2 CCNI CCNYL1 CCSAP CCT4 CD8A CDC14A CDC42BPG CDH22 CDHR2 CEBPG CFL1 CHD1L CHDH CHST12 CHST6 CKAP4 CLMP CLPTM1L COPG2 COXFA4 CPSF6 CPTP CRCP CRLF1 CSNK1G2 CTNND2 CTU1 CYTH3 DALRD3 DAZAP2 DDR1 DGCR2 DGKQ DLD DLX3 DOCK10 DPY19L4 DRD4 DTNB DUSP6 DUX4 DVL1 EEA1 EFEMP1 EGLN1 EGR2 EIF4E3 ELOVL5 EML6 EPAS1 ERG ETS1 ETV6 EXTL2 EZH2 F7 FAM117B FAM217B FAM53B FAM78B FANCA FBXL18 FEZ1 FLI1 FOSL1 FOXC1 FOXC2 FZD5 FZD7 GABBR1 GALNS GALNT18 GDAP1 GDF7 GFRA4 GGACT GMIP GNAO1 GNAQ GNAS GNPAT GNPTG GPR157 GRHL1 GRID2IP GXYLT1 HAS1 HAT1 HCN2 HECW2 HEG1 HMGN3 HNRNPLL HOXA10 HS3ST6 HSPA8 HUNK IBA57 IGF2BP2 IL4R ILDR2 INHBB INSM1 IQCK ITGB5 ITPK1 JARID2 JPH3 JPT1 KCND3 KCNK2 KCNK4 KCTD15 KDM3A KIAA1958 KIF17 KIF26A KIRREL3 KLF6 KLF7 KLHDC2 KLHL29 LHFPL6 LIN7B LOX LRFN5 LRRC3B LRRC71 LTBP3 MAP2K5 MAP3K3 MAPDA MAPK8IP2 MAPRE2 MAT2A MBTD1 MCM8 MED26 METAP1D MIB1 MIDEAS MIER2 MINAR1 MLXIP MSH6 MSI2 MT2A MXRA8 MYH3 MYO15A MYO1B NADK NCOA3 NDFIP2 NDUFV3 NETO2 NEUROG1 NF2 NFIL3 NID1 NME1 NNAT NOP56 NR3C2 NRP2 NRXN2 NSMAF NUBP2 NUP210 OLIG1 OVOL1 P2RX2 PACRGL PARL PAWR PBLD PBX4 PCGF3 PCNT PCSK2 PCSK9 PDE8B PDXK PGAM5 PGAP1 PHC1 PHF2 PIAS4 PIGL PITX1 PKNOX1 PLA2G7 PLCG2 POLE4 POU3F1 POU4F1 PPFIA3 PPIA PPP4R3A PPP6R2 PRDM13 PRDM2 PRDM6 PRKAG2 PRKCB PRKCE PRMT8 PROX1 PRR23B PTBP3 PTCH1 PTPRT RAB11FIP3 RAC1 RAD1 RADIL RAI14 RAN RAPH1 RASD1 RASSF3 RBFOX2 RELL1 RFC5 RHOB RHOU RIMBP3C RIPPLY3 RNF103 RNF207 RNF220 RRBP1 RRM2 RRP9 RUMY4 RUNX1 SC5D SCAMP4 SDC1 SEC14L1 SEL1L3 SERPINB6 SERTAD4 SESTD1 SETD1B SFMBT2 SH3BP4 SH3RF3 SKIDA1 SLC22A16 SLC25A12 SLC25A29 SLC26A11 SLC47A2 SLC6A17 SLC8A3 SMG6 SMYD2 SNCAIP SNU13 SNX32 SNX33 SPATS2L SPTBN4 SRGAP1 SRSF6 STK17A STK17B STOX1 SUB1 SUMO2 TANGO2 TEAD1 TEF TENT5C TIAM1 TM7SF2 TMC7 TMEM109 TMEM120B TMEM121B TMEM127 TMEM256 TMEM59L TMEM62 TNFRSF8 TOX TP53BP2 TRAPPC10 TRIB2 TRIM47 TRIP12 TRMU TTC13 TTC9B TTLL9 TUBA1B TUSC1 UBE2L3 UCK1 UGCG UNC5B UNG USP1 UXS1 VASH2 VAV2 VKORC1L1 VPS51 WDR86 WNT10B XPO6 YEATS4 YWHAH YWHAZ ZBTB7A ZDHHC14 ZDHHC17 ZEB1 ZFYVE21 ZNF180 ZNF529 ZNF568 ZNF749 ZNF84 ZXDC
Column: Table3.xlsx-PAC-specific_PAC_VS_GC-gene_name

Paper: PMC11930829
